Paper: PMC9715630 (part 3 of 3)
Source: Rummagene, which extracts columns of genes from supplementary tables. Genes are given as human symbols even where the study used another organism, and not in the table's order.

Column: 42003_2022_4255_MOESM4_ESM.xlsx-Supplementary_Table_12-Unnamed_1
Caption: The publicly available datasets (GSE**1**)  Supplementary Data 1
Genes (58): ATF2, ATF4, ATF6, BACH1, CBX2, CDX2, CEBPB, CEBPG, CREB5, CTCF, ELK4, ESR1, ESR2, ETV6, FLI1, FOSL1, FOSL2, FOXL2, FOXM1, FOXO3, FOXO4, GATA2, GFI1B, GLI1, GLI3, HNF4A, HNF4G, IRF8, KLF1, KLF3, LEF1, MBD3, MITF, MYB, NFE2L2, NFYA, NR1H2, NR1H4, NR2F1, POU2AF1, POU4F2, PRDM14, RARA, RARB, RARG, RXRA, RXRB, SIX2, SMAD3, SNAI1, SOX10, SRF, STAT3, TFAP2A, TFAP2C, TGIF2, YY1, ZNF148

Column: 42003_2022_4255_MOESM4_ESM.xlsx-Supplementary_Table_12-Unnamed_2
Caption: The publicly available datasets (GSE**1**)  Supplementary Data 1
Genes (72): ARID3A, ATF1, ATF2, ATF4, ATF6, BATF, CDX1, CDX2, CEBPA, CEBPE, CREB1, DDIT3, EPAS1, ESR1, ESR2, ETS1, ETS2, ETV4, FLI1, FOS, FOXL2, FOXM1, FOXO4, GLI1, HHEX, IRF1, IRF9, JUN, JUND, KLF3, KLF5, LYL1, MAF, MITF, MSC, MYB, NEUROD1, NFIA, NFKB1, NFYC, NR1H3, NR1H4, POU2F2, PPARD, RARA, RARB, RARG, REL, RELA, RELB, RFX5, RXRB, SIX2, SMAD3, SMAD4, SOX10, SP3, SPI1, STAT1, STAT3, STAT4, STAT5A, STAT5B, STAT6, TBX21, TCF7L2, TFAP2A, TFAP2C, TWIST2, USF1, USF2, ZEB1

Column: 42003_2022_4255_MOESM4_ESM.xlsx-Supplementary_Table_12-Unnamed_3
Caption: The publicly available datasets (GSE**1**)  Supplementary Data 1
Genes (28): CBX2, CTCFL, ELF3, ELK1, GATA6, GLI2, KLF13, KMT2A, MAFF, MEF2B, MYBL2, NFE2, NFIL3, NKX3-1, NME2, NR3C1, PCGF2, PITX1, POU4F2, PRDM14, SRF, TFAP4, TFDP1, THAP11, ZC3H8, ZEB2, ZHX2, ZNF92

Column: 42003_2022_4255_MOESM4_ESM.xlsx-Supplementary_Table_12-Unnamed_4
Caption: The publicly available datasets (GSE**1**)  Supplementary Data 1
Genes (52): ATF2, ATF4, ATF6, BATF, CBX2, CDX2, CREB1, EPAS1, ESR1, ESR2, ETS1, FLI1, FOXL2, FOXM1, FOXO4, GLI1, GLI2, JUN, JUND, KLF13, KLF3, LYL1, MITF, MYB, NFIA, NKX3-1, NR1H4, NR3C1, PITX1, POU2F2, POU4F2, PRDM14, RARA, RARB, RARG, REL, RXRB, SIX2, SMAD3, SOX10, SRF, STAT3, TBX21, TFAP2A, TFAP2C, TFAP4, TFDP1, USF1, USF2, ZC3H8, ZEB2, ZHX2

Column: 42003_2022_4255_MOESM4_ESM.xlsx-Supplementary_Table_13-Supplementary_Table_13_The_target_gene_network_of_selected_transcription_factors
Caption: The publicly available datasets (GSE**1**)  Supplementary Data 1
Genes (53): ATF2, ATF4, ATF6, BATF, CBX2, CDX2, CREB1, EPAS1, ESR1, ESR2, ETS1, FLI1, FOXL2, FOXM1, FOXO4, GLI1, GLI2, JUN, JUND, KLF13, KLF3, LYL1, MITF, MYB, NFIA, NKX3-1, NR1H4, NR3C1, PITX1, POU2F2, POU4F2, PRDM14, RARA, RARB, RARG, REL, RXRB, SIX2, SMAD3, SOX10, SRF, STAT3, TBX21, TF, TFAP2A, TFAP2C, TFAP4, TFDP1, USF1, USF2, ZC3H8, ZEB2, ZHX2

Column: 42003_2022_4255_MOESM4_ESM.xlsx-Supplementary_Table_13-Unnamed_2
Caption: The publicly available datasets (GSE**1**)  Supplementary Data 1
Genes (2237): A2M, ABAT, ABCA1, ABCA4, ABCA7, ABCB1, ABCB11, ABCB4, ABCC1, ABCC3, ABCC4, ABCG1, ABCG2, ABHD12, ABHD2, ABL1, ABLIM1, ABLIM2, ABR, ABT1, ABTB2, ACACB, ACD, ACHE, ACIN1, ACLY, ACOT12, ACOXL, ACP5, ACP7, ACSBG2, ACSL5, ACTA1, ACTB, ACTC1, ACTG1, ACTG2, ACVR1, ACVR2A, ACYP2, ADA, ADAMTS2, ADAP1, ADARB2, ADCY7, ADCY9, ADD3, ADGRB3, ADH5, ADM, ADORA1, ADORA2A, ADRA1A, ADRA1D, ADRA2B, ADSS1, AFAP1, AFAP1L2, AFF1, AFP, AGAP1, AGAP3, AGPAT3, AHCY, AHDC1, AHNAK, AHR, AHRR, AIF1L, AJAP1, AJUBA, AK2, AK8, AKAP12, AKNA, AKR1A1, AKT1, AKT2, ALB, ALCAM, ALDOA, ALK, ALPK3, ALPP, AMH, AMPD3, ANGPT2, ANGPTL4, ANK1, ANK3, ANKFN1, ANKRD1, ANKRD11, ANKRD6, ANKS1B, ANO1, ANO7, ANP32B, ANPEP, ANXA11, ANXA2, ANXA4, AP2S1, AP3D1, APBB1IP, APBB2, APC, APEX1, APOA1, APOA2, APOA5, APOC3, APP, APRT, AQP2, AQP3, AR, ARHGAP15, ARHGAP22, ARHGAP25, ARHGAP27, ARHGAP5, ARHGAP8, ARHGEF10L, ARHGEF16, ARHGEF17, ARHGEF2, ARHGEF3, ARID1A, ARID1B, ARID3A, ARID5A, ARID5B, ARL5C, ARMC5, ARPC1B, ARR3, ARRDC2, ARSA, ARSB, ARSG, ASAH1, ASAP1, ASCL1, ASCL2, ASIC2, ASNS, ASPSCR1, ASS1, ATF2, ATF3, ATF4, ATF7IP, ATG4B, ATL1, ATOH8, ATP11A, ATP13A2, ATP1B1, ATP2A2, ATP2A3, ATP2B1, ATP2B2, ATP2B4, ATP2C2, ATP5F1A, ATP5F1B, ATP5F1D, ATP6V0D1, ATXN2, AURKB, AUTS2, AVP, AXIN2, B2M, B3GAT3, B3GNT2, B4GALNT2, B4GALNT3, BACE1, BAHCC1, BAIAP2, BAIAP2L1, BAMBI, BANP, BARHL1, BARHL2, BATF3, BAX, BBS2, BBX, BCAR1, BCAR3, BCAS3, BCL11A, BCL2, BCL2A1, BCL2L1, BCL2L11, BCL3, BCL6, BCL9, BCL9L, BCOR, BDKRB1, BDNF, BEST1, BGLAP, BHLHE40, BHLHE41, BID, BIN1, BIRC2, BIRC3, BIRC5, BIRC7, BLM, BMI1, BMP4, BMP6, BMP7, BNC1, BRCA1, BRCA2, BRD10, BRD2, BRD4, BSG, BTBD16, BTBD3, BTBD9, BTG2, BZW1, C20orf204, C3, C5, CA4, CA9, CABLES1, CABP1, CACHD1, CACNA1A, CACNA1C, CACNA1G, CACNA2D4, CACNB4, CACNG4, CAD, CALB2, CALD1, CALR, CAMK1D, CAMK2G, CAMTA1, CAPN2, CAPZA2, CAPZB, CARD14, CASP8, CASP9, CAST, CASZ1, CAV1, CAV2, CBFA2T3, CBX4, CBX8, CCDC110, CCDC33, CCDC40, CCDC57, CCDC73, CCDC80, CCDC88C, CCL2, CCL20, CCL3, CCL3L1, CCL3L3, CCL4, CCL5, CCM2, CCN1, CCN4, CCN5, CCNA1, CCNA2, CCNB1, CCND1, CCND2, CCND3, CCNE1, CCNE2, CCNJL, CCPG1, CCR4, CCR7, CCSAP, CCT6B, CD2, CD226, CD24, CD247, CD274, CD276, CD34, CD3D, CD4, CD40LG, CD44, CD5, CD53, CD6, CD68, CD7, CD82, CD86, CD8A, CD9, CDA, CDC14B, CDC25A, CDC25B, CDC25C, CDC37, CDC42BPG, CDC42EP1, CDC42EP4, CDC6, CDCP1, CDH1, CDH13, CDH17, CDH23, CDK1, CDK10, CDK11A, CDK2, CDK4, CDK5RAP3, CDK6, CDKN1A, CDKN1B, CDKN2A, CDX2, CDYL, CEACAM1, CEACAM19, CEACAM3, CEACAM5, CEBPA, CEBPB, CEBPE, CECR2, CELF4, CELSR1, CENPA, CENPB, CENPF, CENPT, CEP41, CETP, CFAP161, CFAP43, CFAP46, CFAP74, CFB, CFDP1, CFTR, CGA, CGNL1, CH25H, CHAC1, CHAT, CHD7, CHD9, CHGA, CHI3L1, CHIT1, CHN2, CHP1, CHST12, CHUK, CIB4, CIITA, CIP2A, CIRBP, CISH, CITED4, CKAP2L, CKS1B, CLASP1, CLCN1, CLCN7, CLDN14, CLDN23, CLDN4, CLDN5, CLEC16A, CLIC1, CLIP2, CLMN, CLU, CLVS1, CLYBL, CMIP, CMKLR1, CMTM7, CNTN5, COBL, COG1, COL11A2, COL13A1, COL16A1, COL1A1, COL22A1, COL27A1, COL2A1, COL3A1, COL4A2, COL5A1, COL5A2, COL6A1, COL6A3, COL7A1, COLEC12, COMT, COMTD1, COPS2, COPS5, COPZ2, CORO1C, CORO2B, COTL1, COX20, COX4I1, CP, CPA5, CPAMD8, CPED1, CPLX2, CPM, CPNE2, CPNE4, CPT1A, CPT1C, CRABP2, CRACD, CREB3L2, CREB5, CREBBP, CREG1, CREM, CRH, CRHBP, CRISPLD2, CROCC, CRP, CRTAM, CRTC1, CRX, CRYBG1, CRYZ, CSF1R, CSF2, CSF3R, CSGALNACT1, CSH1, CSK, CSMD1, CSMD2, CSNK1D, CSNK2A1, CSNK2A2, CSNK2B, CSRP1, CSTA, CTBS, CTDSP1, CTDSP2, CTLA4, CTNNA2, CTNNB1, CTNND2, CTSB, CTSC, CTSD, CTSG, CTSK, CTSL, CUBN, CUEDC1, CUX1, CXCL12, CXCL2, CXCL3, CXCL8, CXCR3, CXCR4, CXCR5, CYB561, CYB5A, CYB5R3, CYBB, CYP11A1, CYP11B1, CYP11B2, CYP17A1, CYP19A1, CYP1A1, CYP1A2, CYP1B1, CYP26A1, CYP26B1, CYP27A1, CYP2C19, CYP2J2, CYP2W1, CYP3A4, CYP7A1, CYRIB, CYTH1, CYTH4, CYTIP, DAB2IP, DAD1, DAGLB, DARS2, DAZAP1, DBH, DCLK1, DCN, DCT, DCTPP1, DCUN1D4, DDIT3, DDIT4, DDR2, DDX4, DECR2, DENND1A, DENND2A, DENND2B, DENND2C, DENND3, DGKG, DGKQ, DGKZ, DHFR, DHRS2, DHX30, DIAPH1, DIDO1, DIO2, DIP2C, DISC1, DLC1, DLGAP1, DLGAP2, DLGAP4, DLL4, DMD, DMXL2, DNAAF1, DNAH10, DNAH14, DNAH17, DNAH2, DNAJB1, DNAJB12, DNAJB9, DNAJC3, DNM2, DNMBP, DNMT1, DNMT3A, DNTT, DOCK10, DOCK11, DOCK2, DOCK6, DOCK9, DOK1, DPF3, DPP6, DPY19L3, DPYSL5, DRG2, DRGX, DSC2, DST, DTNB, DUS2, DUSP1, DUSP22, DUSP5, DUSP6, DUSP7, DUX4, DYNLT1, DYSF, E2F1, E2F2, EBAG9, EBF1, EBF4, ECE1, ECM1, ECT2L, EDN1, EDN3, EDNRB, EEF1A1, EEIG1, EFEMP1, EFHD1, EFNA1, EFNB1, EGF, EGFL7, EGFR, EGLN3, EGR1, EGR2, EHD1, EHF, EHMT1, EIF3K, EIF4E3, ELANE, ELAPOR1, ELF1, ELF2, ELFN2, ELL, ELMO1, ELN, ELOVL6, EMB, EML1, EML2, EML6, EMP1, EMSY, ENAH, ENTPD1, EP300, EPAS1, EPB41L1, EPB41L2, EPCAM, EPHA2, EPHB2, EPHB3, EPO, EPS15L1, ERBB2, ERBB3, ERCC1, ERG, ERI2, ERN1, ERRFI1, ESR1, ESR2, ESRP1, ESRP2, ESRRA, ESYT2, ETS1, ETS2, ETV1, ETV3, ETV4, ETV5, ETV6, EVA1B, EVL, EXOC3L4, EXTL3, EYA3, EZH2, EZR, F12, F13A1, F2R, F2RL1, F3, F9, FAAP20, FABP6, FAM107B, FAM110A, FAM114A2, FAM131C, FAM13A, FAM174B, FAM177A1, FAM178B, FAM193A, FAM43B, FAM78A, FANCC, FAR2, FARP1, FAS, FASLG, FASN, FAT1, FBF1, FBLN1, FBLN2, FBLN7, FBP1, FBP2, FBXO16, FCER1A, FCHO1, FER1L5, FGD4, FGF13, FGF19, FGF21, FGF9, FGFBP1, FGFR1, FGFR2, FGFR3, FGGY, FGL1, FHAD1, FHL1, FHL2, FIBCD1, FKBP5, FLI1, FLT1, FLT4, FMNL3, FMR1, FN1, FN3K, FNDC3B, FOLR2, FOS, FOSL1, FOSL2, FOXA1, FOXA2, FOXC1, FOXD1, FOXE1, FOXF1, FOXK2, FOXN2, FOXO1, FOXO3, FOXO6, FOXP1, FOXP2, FOXP3, FRAT1, FREM2, FRMD4B, FRMD5, FRMPD1, FRMPD2, FRY, FSCN1, FSHB, FST, FSTL1, FSTL3, FTSJ3, FXYD6, FYN, FZD3, FZD5, G6PC1, GAB2, GABPA, GADD45A, GADD45G, GALK2, GALNT10, GALNT3, GARNL3, GAS7, GAST, GATA1, GATA2, GATA3, GATA4, GATA5, GATAD2A, GATM, GCK, GCLC, GDF15, GDPD5, GET4, GFAP, GFI1, GFPT2, GJA1, GJB1, GJC1, GJC2, GLI1, GLI2, GLIPR2, GLP2R, GLT8D2, GMDS, GNA11, GNA12, GNAI2, GNAL, GNAS, GNAZ, GNG12, GNG2, GNG4, GNL2, GNRH1, GNRHR, GOLIM4, GOLM1, GOSR1, GOSR2, GP5, GP6, GP9, GPAM, GPAT3, GPBP1L1, GPC1, GPER1, GPM6B, GPNMB, GPR137, GPR143, GPR155, GPRC5A, GPRC5C, GPX4, GRAMD1A, GRAMD1B, GRAMD2A, GRAMD4, GRAP2, GRB10, GREB1, GREB1L, GRHL2, GRHL3, GRIK4, GRIN2B, GRIN2D, GRK2, GRK4, GRPR, GSAP, GSDMD, GSE1, GSN, GSTM1, GSTP1, GUCY2C, GUSB, GYPC, GZMB, H1-0, H2AX, H3C12, H6PD, HAMP, HAS2, HAS3, HDAC1, HDAC4, HDAC5, HDAC7, HDLBP, HERC2, HES1, HES2, HEY1, HGF, HGSNAT, HHEX, HHIP, HIF1A, HIP1, HIVEP1, HIVEP2, HIVEP3, HLA-DOB, HLA-DQB1, HLA-DRA, HLX, HM13, HMCN2, HMGB1, HMGN4, HMOX1, HNF1A, HNF1B, HNF4A, HNRNPF, HNRNPL, HNRNPUL1, HOMER2, HOOK2, HOXA1, HOXA10, HOXA4, HOXA5, HOXA7, HOXB4, HOXB7, HOXD4, HPCAL1, HPGD, HRH1, HRK, HSBP1, HSD17B1, HSD17B2, HSD3B2, HSF4, HSP90AB1, HSP90B1, HSPA5, HSPA8, HSPB1, HTR1D, HTR3B, HTT, IBSP, ICAM1, ID1, ID2, ID4, IER3, IER5, IFFO2, IFNA1, IFNAR1, IFNB1, IFNG, IFNGR1, IFNL1, IGDCC3, IGDCC4, IGF1, IGF1R, IGF2BP1, IGF2R, IGFBP1, IGFBP3, IGFBP4, IGFBP5, IGFBP6, IKZF1, IKZF3, IL10, IL10RA, IL11, IL12A, IL12B, IL12RB2, IL17RD, IL1A, IL1B, IL1R1, IL1R2, IL1RAP, IL2, IL21, IL21R, IL24, IL2RA, IL2RB, IL3, IL34, IL4, IL5, IL5RA, IL6, IL6R, IL6ST, IMPDH2, ING5, INHBB, INPP4B, INPP5A, INPP5D, INS, INSM2, IQGAP2, IQSEC1, IRAG1, IRAG2, IRF1, IRF2, IRF2BP1, IRF4, IRF7, ISCA1, ISG15, ISG20, ISLR2, ISOC2, IST1, ISYNA1, ITGA11, ITGA2, ITGA2B, ITGA3, ITGA4, ITGA5, ITGAV, ITGAX, ITGB1, ITGB2, ITGB3, ITGB5, ITGB6, ITIH3, ITK, ITPKA, ITPKB, ITPR1, ITSN1, IVD, IVL, JADE1, JADE2, JAK3, JAZF1, JMJD1C, JPH3, JPT1, JUN, JUNB, JUP, KANK1, KANSL1, KAT2B, KAT6B, KATNB1, KATNIP, KAZN, KCMF1, KCNAB2, KCNIP4, KCNK1, KCNMA1, KCNN3, KCNN4, KCTD12, KDM2B, KDM4B, KDM6A, KDM6B, KDR, KHK, KHSRP, KIAA0040, KIAA0319, KIAA1217, KIAA1549, KIAA1671, KIDINS220, KIF25, KIF26B, KIFC3, KIRREL1, KIRREL3, KISS1R, KIT, KITLG, KLF1, KLF10, KLF11, KLF14, KLF4, KLF5, KLF6, KLHDC7A, KLHL21, KLHL6, KLK3, KLK8, KNDC1, KRT1, KRT13, KRT15, KRT16, KRT18, KRT19, KRT37, KRT5, KRT8, KRTDAP, KSR1, L1CAM, L3MBTL1, LAMA2, LAMA4, LAMB1, LAMC1, LAMC2, LAMC3, LAPTM5, LASP1, LBHD1, LBP, LBX1, LCK, LCP1, LCT, LDLR, LEMD1, LGALS8, LHB, LHFPL2, LHPP, LHX2, LHX4, LHX5, LIMS1, LIMS2, LINGO1, LIPC, LITAF, LMF1, LMNA, LMO2, LOXL2, LPP, LRIG1, LRP1, LRP2, LRRC36, LRRFIP1, LRRK1, LSR, LTB, LTBP1, LTBP4, LTF, LTO1, LUM, LYN, LZTS3, MACF1, MACROD1, MAD1L1, MADCAM1, MADD, MAG, MAN1C1, MAOB, MAP1LC3B, MAP3K5, MAP3K8, MAP4, MAP7, MAP7D1, MAPK1, MAPK13, MAPRE2, MARCHF10, MAT2A, MATN1, MATN2, MB, MBNL1, MBP, MCF2L, MCL1, MCRIP2, MDGA1, MDM2, MDM4, MECOM, MED15, MEF2C, MEF2D, MEGF11, MEGF6, MEIS1, MEOX2, MEP1A, MET, METTL21A, MFAP3, MFSD11, MFSD6, MGA, MGAT5, MGAT5B, MGLL, MGMT, MGP, MGRN1, MICAL2, MICAL3, MICB, MIDN, MIER1, MIF, MIP, MITF, MKKS, MKNK2, MLANA, MLPH, MLYCD, MMP1, MMP12, MMP13, MMP2, MMP3, MMP7, MMP9, MNT, MPG, MPL, MPO, MPZ, MRPL28, MRPS22, MRTFA, MSI2, MSMB, MSRB1, MT4, MTA3, MTMR4, MTSS1, MTUS1, MUC1, MUC2, MUC4, MUC5AC, MXI1, MXRA8, MYB, MYBL1, MYBL2, MYBPC1, MYC, MYCBP2, MYCL, MYD88, MYEOV, MYH10, MYH11, MYH9, MYO15A, MYO18A, MYO1C, MYO1E, MYO5A, MYOF, MYOM1, MYORG, MYPN, MYT1L, NABP1, NADK, NAT1, NAT10, NAV1, NAV2, NBPF1, NBPF15, NBPF4, NCOA1, NCOA3, NCOA4, NCOA7, NCOR1, NCOR2, NCR2, NDRG1, NDST1, NDUFAF6, NEB, NECTIN1, NEDD4L, NEIL1, NEK6, NELFCD, NF1, NFATC2, NFE2L2, NFIA, NFIB, NFIC, NFIL3, NFKB1, NFKB2, NFKBIA, NFX1, NGEF, NGF, NGLY1, NHSL3, NID2, NIPAL4, NKAIN1, NKX2-1, NKX2-8, NKX3-1, NLGN1, NLRC5, NME3, NME5, NMU, NNMT, NODAL, NOL11, NOL3, NOL4L, NOLC1, NOS2, NOS3, NOTCH2, NOTCH2NLA, NOX5, NPAS2, NPDC1, NPHS1, NPM1, NPM2, NPY, NQO1, NQO2, NR0B2, NR1I2, NR1I3, NR2F6, NR3C1, NR4A1, NR4A2, NR4A3, NR5A2, NRCAM, NRF1, NRG1, NRG2, NRIP1, NRL, NRP1, NRP2, NRSN2, NRXN1, NSFL1C, NSMAF, NSMCE1, NSMCE2, NSUN4, NTF3, NTHL1, NTMT1, NTN1, NTNG2, NTPCR, NTRK1, NTRK2, NTRK3, NTS, NTSR1, NUCLEOLIN, NUGGC, NUP188, NUP210, NUPR1, NXN, OAS2, OAT, OAZ1, OBSL1, OCA2, ODAD1, ODC1, OGFOD3, OGN, OLFML2A, ONECUT1, OPA3, ORMDL3, OSBP2, OSBPL3, OSBPL9, OSGIN1, OSM, OTX1, OXT, OXTR, P4HA1, PACSIN2, PADI2, PAH, PANK4, PARD3, PARN, PARP1, PARP10, PARP15, PATZ1, PAX5, PAX7, PAX8, PBX1, PBX3, PC, PCBP1, PCBP3, PCED1B, PCF11, PCK1, PCK2, PCNA, PCSK1, PCSK6, PCYT1A, PDCD11, PDCD5, PDE4B, PDE4C, PDE4D, PDE9A, PDGFB, PDGFRA, PDGFRB, PDHA1, PDK1, PDP1, PDX1, PDYN, PEAR1, PECAM1, PELI2, PELP1, PEMT, PENK, PEPD, PER1, PF4, PGF, PGR, PHC2, PHF19, PHLDB1, PHLDB2, PHYH, PICALM, PIGR, PIK3AP1, PIK3CG, PIK3R1, PIK3R5, PIM1, PIM3, PIP4K2A, PIPOX, PISD, PITPNC1, PITRM1, PIWIL2, PKD1L2, PKDCC, PKLR, PKMYT1, PKNOX1, PKNOX2, PKP3, PLA2G4A, PLA2G4D, PLAAT4, PLAC1, PLAC8, PLAG1, PLAT, PLAU, PLAUR, PLB1, PLCG2, PLD1, PLD3, PLEC, PLEKHA2, PLEKHA7, PLEKHG1, PLEKHG2, PLEKHG3, PLEKHG4B, PLEKHG5, PLEKHO1, PLIN2, PLIN5, PLK1, PLK3, PLP1, PLPP1, PLTP, PLXNA2, PMAIP1, PMEL, PNLDC1, PNMA2, PNPLA1, PNRC1, POFUT1, POLA2, POLD1, POLD2, POPDC1, POR, POU1F1, POU2AF1, POU2F2, POU4F3, POU5F1, POU6F2, PPARA, PPARD, PPARG, PPARGC1A, PPARGC1B, PPCDC, PPL, PPP1R13B, PPP1R3E, PPP1R3G, PPP1R9B, PPP2CA, PPP6R3, PRAM1, PRDM16, PRDM2, PREX1, PRF1, PRKAA1, PRKACA, PRKAG2, PRKAR1A, PRKAR2B, PRKCA, PRKCB, PRKCE, PRKCH, PRKCQ, PRKCZ, PRL, PRLR, PRMT8, PRPF31, PRPF40B, PRPSAP1, PRR5, PRR5L, PRRG1, PRRX2, PSD4, PSEN1, PSG1, PSMC5, PSTPIP1, PTBP1, PTCH1, PTCH2, PTGDS, PTGIS, PTGS2, PTH1R, PTHLH, PTK2B, PTMA, PTN, PTOV1, PTP4A1, PTP4A2, PTPA, PTPN13, PTPN2, PTPN5, PTPN6, PTPRC, PTPRE, PTPRG, PTPRU, PTX3, PVR, PXDN, PYGB, PYROXD2, PYY, QKI, QPCT, QTGAL, QTMAN, RAB11FIP3, RAB25, RAB27A, RAB31, RAB37, RAB39A, RAB8B, RABGAP1L, RAC2, RACK1, RAD51, RAD9A, RAG2, RAI1, RALGPS1, RAPGEF1, RAPGEF3, RAPGEF4, RAPH1, RARA, RARB, RARG, RASD2, RASGRF1, RASGRP1, RASSF5, RB1, RBBP6, RBFOX3, RBL2, RBM44, RBM47, RBP1, RBPJ, RBPMS, RCAN3, RCC1, RCOR2, RCSD1, REG1A, REG4, RELA, RELB, RELN, REN, REPIN1, RERE, REST, RET, REV1, RFLNA, RFX4, RGMA, RGS10, RGS12, RGS16, RGS3, RGS9, RHO, RHOB, RHOF, RHOH, RIMS2, RIN3, RIPK4, RIPOR2, RLN1, RLN2, RNF212, RNF220, RNF43, RNH1, RNLS, ROBO1, ROR1, RORA, RP1, RPE65, RPEL1, RPGR, RPH3AL, RPL27A, RPS3, RPS6KA2, RPTOR, RRAS2, RRBP1, RREB1, RRM1, RRM2B, RSPO1, RTKN, RTN3, RUNX1, RUNX2, RUNX3, RXRG, S100A11, S100A13, S100A2, S100A6, S100A7, S100A8, S100A9, S100B, SAA1, SALL3, SAMD11, SAMD4A, SAMSN1, SAP30BP, SASH3, SATB2, SBNO2, SCAP, SCAPER, SCARB1, SCD, SCGB2A1, SCML4, SCN9A, SCNN1A, SCP2, SCUBE2, SDC1, SDK2, SDR39U1, SEC14L1, SEC14L4, SEC61B, SECTM1, SEL1L, SELE, SEMA4A, SEMA4C, SEMA4D, SEPTIN5, SEPTIN9, SERBP1, SERPINB1, SERPINB6, SERPINB9, SERPINE1, SERPINF1, SERTAD2, SESN1, SETD7, SF1, SFI1, SFRP1, SFTPB, SFXN1, SFXN3, SFXN5, SGK1, SGMS1, SH2B3, SH3BGRL3, SH3BP4, SH3BP5, SH3D19, SH3GL1, SH3GLB1, SH3KBP1, SH3PXD2A, SH3YL1, SHANK2, SHH, SHISA5, SI, SIAH1, SIM2, SIPA1, SIRT1, SIX1, SIX6, SKAP1, SKI, SKP2, SLAMF1, SLAMF7, SLC11A2, SLC12A5, SLC15A1, SLC16A10, SLC16A3, SLC16A5, SLC19A1, SLC1A3, SLC1A5, SLC20A1, SLC22A2, SLC22A23, SLC22A31, SLC22A5, SLC23A2, SLC25A12, SLC25A37, SLC25A5, SLC26A3, SLC26A8, SLC27A1, SLC27A5, SLC2A1, SLC35D4, SLC39A11, SLC3A2, SLC41A2, SLC43A2, SLC44A3, SLC45A1, SLC5A5, SLC66A2, SLC8A1, SLC8A2, SLC8A3, SLC9A2, SLC9A3, SLCO1B3, SLCO4A1, SLIT1, SLIT2, SLIT3, SLX4IP, SMAD3, SMAD4, SMAD6, SMAD7, SMAD9, SMARCA1, SMARCA2, SMG5, SMG6, SMPD1, SMYD2, SMYD3, SNAI2, SNAP91, SNX31, SNX8, SOBP, SOCS1, SOCS3, SOD2, SORBS1, SORBS2, SOWAHA, SOX13, SOX4, SOX6, SOX9, SP1, SP3, SPAG1, SPAG4, SPAG9, SPARC, SPATA2, SPATS1, SPATS2L, SPEG, SPG7, SPHK1, SPI1, SPIDR, SPP1, SPRR1A, SPRR1B, SPRR3, SPRY2, SPSB1, SPTAN1, SPTBN1, SQSTM1, SRC, SRCIN1, SREBF1, SRF, SRGAP3, SRP68, SRRM1, SRRM3, SRSF11, SRSF5, SRSF6, SSTR5, SSUH2, ST3GAL1, ST3GAL2, ST6GAL1, ST7, STAB1, STAR, STARD13, STAT1, STAT5A, STAT6, STC2, STEAP3, STK10, STK11, STK17B, STK24, STK35, STMN1, STMN3, STN1, STPG1, STRBP, STT3B, STUM, STX1B, STXBP5, STXBP6, SUB1, SULT1E1, SURF1, SUSD1, SVIL, SYNCRIP, SYNDIG1, SYNE1, SYNE2, SYNJ2, SYNM, SYT17, SYTL1, SYTL3, TAC3, TACC1, TACC2, TADA2B, TAF12, TAF7, TAGLN, TAL1, TANC1, TAT, TBC1D1, TBC1D10A, TBC1D14, TBC1D16, TBC1D2B, TBC1D5, TBC1D8, TBCA, TBCB, TBCD, TBL1XR1, TBX2, TBX3, TBX4, TBXA2R, TBXAS1, TCAF1, TCEA2, TCEAL1, TCERG1L, TCF25, TCF4, TCF7, TCF7L1, TCF7L2, TCN2, TCP11, TDRD1, TDRD10, TDRD12, TDRD9, TENM4, TENT5B, TERB1, TERF2, TERT, TEX9, TFAP2A, TFAP2C, TFAP4, TFEB, TFF1, TFPI2, TFRC, TG, TGFA, TGFB1, TGFB2, TGFBI, TGFBR2, TGFBR3L, TGM1, TH, THBD, THBS1, THPO, THSD4, TIAM1, TIAM2, TIMM17B, TIMP1, TIMP2, TJP3, TK1, TLE3, TLE5, TLL2, TLN2, TLNRD1, TLX1, TMBIM1, TMC2, TMC6, TMCO4, TMEFF2, TMEM114, TMEM120B, TMEM131, TMEM131L, TMEM134, TMEM184B, TMEM272, TMEM59L, TMEM9, TMPRSS2, TMSB4X, TNC, TNF, TNFAIP2, TNFAIP3, TNFAIP8, TNFRSF10A, TNFRSF10B, TNFRSF10C, TNFRSF11A, TNFRSF11B, TNFRSF1A, TNFRSF8, TNFRSF9, TNFSF10, TNFSF14, TNIP1, TNRC6A, TNRC6C, TNS1, TNS2, TNS3, TOB1, TOM1, TOP3A, TOX2, TP53, TP53BP2, TP53I11, TP53I3, TPCN1, TPH1, TPM1, TPM4, TPO, TPRG1, TPST1, TRA, TRAF2, TRAF7, TRAPPC12, TRAPPC9, TRB, TRERF1, TRH, TRIB1, TRIB2, TRIB3, TRIM16, TRIM2, TRIM25, TRIM41, TRIM47, TRIM65, TRIM71, TRIM9, TRIO, TRMT44, TRPM1, TRPM2, TSC22D1, TSC22D3, TSEN2, TSHZ2, TSPAN12, TSPAN14, TSPAN18, TSPAN9, TST, TSTD2, TTC39B, TTC7A, TTLL4, TTLL6, TTYH3, TUBB4B, TWIST1, TXN, TXNRD1, TYMS, TYR, TYRO3, TYRP1, UBAP2L, UBASH3B, UBC, UBE2D3, UBE2E1, UBE2H, UBE2O, UBE2V1, UCP1, UGCG, UGT1A10, UGT1A8, UGT2B15, UGT2B4, UGT8, ULBP3, UMODL1, UNC13D, UNC5A, UNCX, UPK2, UQCC1, USP25, USP39, USP7, UTRN, UTS2R, UXT, VAMP5, VANGL2, VASH2, VAT1, VAV1, VAV2, VCAM1, VDR, VEGFA, VEGFB, VEGFD, VGLL4, VIM, VIP, VIPR2, VMP1, VOPP1, VPS13D, VPS28, VSIR, VSNL1, VWCE, VWF, WAS, WBP1, WBP2, WDR18, WDR59, WDR93, WHRN, WIPI1, WNK2, WNT10B, WNT2, WNT2B, WNT3A, WNT4, WNT5A, WNT5B, WNT7A, WNT9A, WRAP53, WT1, WWC1, XBP1, XRCC1, XXYLT1, YWHAQ, YWHAZ, YY1, ZBTB1, ZBTB14, ZBTB16, ZBTB17, ZBTB20, ZBTB35, ZBTB38, ZBTB4, ZBTB46, ZBTB7B, ZBTB7C, ZC3H12D, ZC3H4, ZDHHC14, ZFAT, ZFHX3, ZFP30, ZFP36, ZFP36L1, ZFPM2, ZIC5, ZMIZ1, ZMYND8, ZNF175, ZNF184, ZNF213, ZNF263, ZNF276, ZNF280D, ZNF367, ZNF385A, ZNF385B, ZNF395, ZNF398, ZNF423, ZNF490, ZNF503, ZNF514, ZNF518A, ZNF536, ZNF569, ZNF580, ZNF692, ZNF782, ZNF790, ZNF839

Column: 42003_2022_4255_MOESM4_ESM.xlsx-Supplementary_Table_14-Unnamed_1
Caption: The publicly available datasets (GSE**1**)  Supplementary Data 1
Genes (38): ADAM17, BMP2, BMP4, CALM1, CALM2, CCL21, CCN2, COL4A1, COPA, DSC2, EFNA1, EFNB2, F8, FASLG, FAT1, GAS6, ITGA4, ITGAM, ITGB1, ITGB7, LAMB2, LIF, NCAM1, NMB, NTF3, PIK3CB, PNOC, SELL, SELPLG, SEMA3B, SEMA4D, SERPING1, SFRP2, TNC, VWF, XCL1, XCL2, YARS1

Column: 42003_2022_4255_MOESM4_ESM.xlsx-Supplementary_Table_14-Unnamed_2
Caption: The publicly available datasets (GSE**1**)  Supplementary Data 1
Genes (200): ABL1, ABLIM1, ACTA2, ACVRL1, ADM, AGT, AHNAK, ALDH1A2, AMOTL2, ANGPTL4, ANK3, ANXA2, APP, AR, ASPH, ASPN, ASXL1, BAX, BHLHE41, BIRC3, BMP4, BTG2, C3, CALM1, CALM3, CAMTA1, CAT, CAV1, CBLB, CCL2, CCL5, CCND1, CCND3, CD34, CD40, CD46, CD55, CD9, CDH13, CEBPB, CFD, CFL1, CHD9, CIB1, CLIC1, COL18A1, COMT, CRABP2, CREB5, CSF1, CSRNP1, CTHRC1, CTNNB1, CTSK, CX3CL1, CXCR4, DDIT3, DHRS3, DPYSL2, DUSP1, DUSP6, EGFR, EGR1, EGR3, EHBP1, ENO1, EPAS1, ERRFI1, ETS1, FAM174C, FHL2, FN1, FOS, FOSB, FSTL3, GADD45A, GAPDH, GNAI2, GNAS, GPC3, GSN, GSTP1, HCST, HES4, HIC1, HIF1A, HSD11B1, HSP90AB1, HSPB1, ID2, ID3, IER2, IGF1R, IL6ST, IRF2BP2, IRF2BPL, ISYNA1, ITGB1, ITGB2, JUN, JUNB, JUND, KLF13, KLF4, KLF6, KLF9, KRT17, KRT8, LPP, LRP1, LRRFIP1, LTB, LTBP1, LXN, MAF, MBNL2, MBP, MEF2C, MIF, MKNK2, MMP2, MSC, MSX1, MYC, MYH9, NCOR2, NFE2L2, NFKBIA, NGF, NOL3, NR2F1, NR3C1, NRP2, NTM, OSR1, OSR2, PALLD, PCDH7, PDGFRA, PDGFRL, PFN1, PGF, PIK3R1, PLA2G2A, PLAT, PMEPA1, POSTN, PPP1R15A, PTMA, RAB31, RAMP2, RARG, RBPJ, RGS3, RUNX1T1, S100A10, SEMA3B, SERPINE1, SFRP1, SFRP2, SKIL, SLC29A1, SLC38A2, SMARCA2, SOD2, SPP1, SPTBN1, SQSTM1, SREBF1, STAT3, TAGLN, TBX2, TCF7L2, TGFBR2, TIMP1, TIMP2, TIMP3, TM4SF1, TNC, TNFAIP3, TNFRSF11B, TNFRSF12A, TNFRSF1A, TPM1, TRIP10, TSHZ2, TSKU, UBC, VASP, VCAM1, VCAN, VIM, WNT11, ZBTB16, ZBTB20, ZFP36, ZFP36L1, ZFP36L2, ZNF503, ZNRD2
